Source: Rummagene, which extracts columns of genes from supplementary tables. Genes are given as human symbols even where the study used another organism, and not in the table's order.

Genes (14): TNFRSF9, HAVCR2, RAB27A, XIAP, AP3B1, GIMAP6, UNC13D, CD27, AP3D1, SH2D1A, STXBP2, PRF1, STX11, LYST
Column: jcm-14-06295.nxml-Table_4-Gene

Paper: PMC12429287
